Paper: PMC7216514
Source: Rummagene, which extracts columns of genes from supplementary tables. Genes are given as human symbols even where the study used another organism, and not in the table's order.

Column: 13229_2020_Article_339.nxml--Gene
Caption: E/I imbalance and to gain further insight into the etiological mechanisms of ASD (Table **1**)  iPSC-based models of ASD discussed in this reviewATRX, AFF2, KCNQ2, SCN2A, and ASTN2CACNA1CCNTN5 and EHMT2+CNTNAP2FMR1MECP2NLGN4NRXN1αSHANK2SHANK3TSC1/2Other ASD models
Genes (7): CACNA1C, CNTNAP2, FMR1, MECP2, NLGN4X, SHANK2, SHANK3
